Source: Rummagene, which extracts columns of genes from supplementary tables. Genes are given as human symbols even where the study used another organism, and not in the table's order.

Genes (82): ABCA9, ABCG2, ACACA, ACAP2, ADGRF5, ARHGEF26, ARL8B, ASAP2, ASPH, ATRX, BMS1, C1orf116, CCDC14, CCDC66, CDC42BPA, CDKAL1, CHD2, CNTLN, CTSO, CYP2R1, DCAF6, DENND4A, DENND4C, ENPEP, EVI5, EXOG, FANCM, FILIP1L, G3BP1, GAK, GTF2I, HADHA, HECW1, HERC3, HIF1A, HSDL2, IMPG2, ITPR2, JAM2, KAT2B, KDM5B, KIF27, NPAS2, NUP153, OSBPL1A, P4HA2, PAPSS1, PDZD2, PEX13, PHKB, PIEZO2, PITPNM2, PMS1, PNKD, PPP1R37, PREX2, RALGAPA1, RBMS3, REV3L, RLF, RNF169, RNF38, RUFY2, RYK, SCMH1, SERINC5, SIPA1L2, SLC12A2, SLC25A14, SLC25A26, SOX5, STAC, STK39, STRN3, TMOD2, UBR3, USP53, VAV3, VPS72, ZFHX4, ZFYVE16, ZNF644
Column: Table_3.XLSX-30M_vs_6M-Unnamed_4
Caption: We compared miRNAs (Supplementary Table S2) and circRNAs (**Supplementary Table S3**)  The differentially expressed circRNA  Click here for additional data file

Genes (72): ABCA9, ACACA, ACAD11, ACAP2, ACSM3, ADAMTS5, ADHFE1, AFF4, AGO3, ANO10, ARHGAP26, ARHGAP29, ARHGAP35, ARID4A, ATRX, BAZ2B, BRWD1, CEP112, CNTLN, COP1, CPM, CSPP1, DHRS7, DNAJC13, EPB41L5, ERBIN, EXOG, FILIP1L, FYN, GAK, GOLM2, GPAM, HECW2, HERC3, HSD17B12, IFT74, KAT2B, KIAA0586, LAMA4, LRCH3, LRRCC1, MINDY3, MTHFD2L, NSD3, OSBPL1A, PHKB, PLS3, PPHLN1, PPP1R37, PPP4R3A, PREX2, PSPC1, RAPGEF2, RBM33, RHOT1, RMDN2, RNF169, RPS6KC1, SLC10A7, SLC12A2, SLC35B3, SLK, SOX6, SPRED2, STAC, TASP1, TCF4, TLN2, ULK4, VAV3, VPS37A, VPS41
Column: Table_3.XLSX-30M_vs_18M-Unnamed_4
Caption: We compared miRNAs (Supplementary Table S2) and circRNAs (**Supplementary Table S3**)  The differentially expressed circRNA  Click here for additional data file

Genes (59): ABCD2, ABCG2, ACAD11, ADAM32, ADHFE1, ANO10, ARHGEF6, ARID4A, ATF6, ATRN, CDK14, CDKAL1, CEP112, CLPX, CTIF, CTSO, DBT, DENND4A, DENND4C, ENPEP, EPB41L5, EPS15L1, EVI5, FKBP5, GTF2I, HADHA, HECW1, HOMER1, HSD17B12, HSDL2, ITGAV, KDM5B, MYO9B, ORC3, PBRM1, PCM1, PDE1C, PDE5A, PEX13, PIAS1, PTPRM, RB1, RC3H2, RLF, RMDN2, RPS6KC1, SCMH1, SIPA1L2, SLC2A12, SLC41A2, SOX5, SOX6, STAG1, TCF12, TFDP2, TM2D1, TSPAN3, VPS41, ZFYVE9
Column: Table_3.XLSX-18M_vs_6M-Unnamed_4
Caption: We compared miRNAs (Supplementary Table S2) and circRNAs (**Supplementary Table S3**)  The differentially expressed circRNA  Click here for additional data file

Paper: PMC9672515
